Paper: PMC11154714
Gene lists read by software from the paper's tables and supplementary files (Rummagene). Names were converted to human gene symbols, whatever the organism studied; row order is not kept.

Column: main.nxml-Table_2-Gene_symbol
Genes (7): ADTRP, CTLA4, FMOD, GAPDH, GUCY2C, HS3ST1, RPL39L

Column: mmc1.pdf-2-Name_of_Molecule_Gene_Symbol; mmc3.pdf-12-Name_of_Molecule_Gene_Symbol
Genes (6): BLOC1S3, NUBP2, PPP2R5B, PSTPIP1, PTPRJ, THAP8
